Paper: PMC11462903
Source: Rummagene, which extracts columns of genes from supplementary tables. Genes are given as human symbols even where the study used another organism, and not in the table's order.

Column: 12889_2024_Article_20231.nxml-Table_5-Observed_variables
Genes (19): RPS18, HTR1E, RPS19, RPS28, RPS15, RPS23, RPS13, RPS21, RPS17, RPS16, RPS25, RPS26, PSMD1, FAU, RPS20, RPS5, RPS27, RPS29, RPS24
